Source: Rummagene, which extracts columns of genes from supplementary tables. Genes are given as human symbols even where the study used another organism, and not in the table's order.

Genes (547): AACS, ABHD5, ACADM, ACADS, ACADVL, ACAT1, ACAT2, ACO2, ACOT2, ACOT4, ACOX1, ACSL1, ACSS2, ACVR1C, ADCY6, ADGRE1, ADIPOQ, ADORA1, ADRB3, AGPAT2, AHSG, AIF1, AIFM2, AKR1C1, AKR1C3, AKT2, ALDH1L1, ALDH2, ALDH4A1, ALDH6A1, ALG8, ALPL, AOC3, APCDD1, APMAP, APOB, APOH, AQP7, AQP9, ARAP1, ARHGAP12, ARHGAP30, ARHGAP45, ARHGAP6, ARHGDIB, ARL11, ASGR1, ASPNAT, ATAD2, ATF3, ATP1A1, ATP6V1A, AURKB, BATF, BATF2, BCKDHA, BCL11B, BKGD, BLNK, BNIP3, BOK, BSCL2, BUB1, C11orf86, C14orf180, C19orf12, C3AR1, C4A, C4B, C8orf82, CA3, CAMK1D, CAPZA2, CAT, CAV1, CAV2, CAVIN1, CCDC3, CCL5, CCN5, CCNB1, CCR6, CD164, CD19, CD2, CD200R1, CD248, CD300A, CD3D, CD3G, CD53, CD74, CD79A, CD8B, CD9, CDCA5, CDCA8, CDKN2C, CDO1, CDT1, CEBPA, CENPM, CFB, CHPT1, CHST1, CIB2, CIDEA, CIDEC, CIITA, CKAP2L, CLIC1, CLMB, CMBL, CMPK2, COL11A1, COL3A1, COL4A1, COL4A2, COL5A1, COP1, CORO1A, CPT2, CRYAB, CS, CSAD, CSPG4, CXCL1, CXCL10, CXCL12, CXCL2, CXCR3, CYBC1, CYC1, CYFIP2, CYP4B1, DCT, DECR1, DENND1C, DGAT1, DGAT2, DHDDS, DHDH, DHRS13, DLAT, DLD, DMD, DMTF1, DNASE2, DNMT3A, DNMT3L, DOCK2, DOK3, DPEP2, DTL, DUSP9, DYSF, ECH1, ECHDC1, ECHDC3, ECHS1, ECM1, EEF1B2, EGR1, EPS8, ERCC6L, ETFA, ETFDH, EVI2A, EVI2B, EVL, F2, FABP4, FADS3, FAH, FANCI, FASN, FAU, FBLN7, FBN1, FBXL4, FCER1G, FCGR2A, FERMT3, FFAR2, FGB, FGFRL1, FGG, FH, FHL1, FIGNL1, FRAT2, FYB1, FZD4, G0S2, GALNT6, GBP1, GBP2, GBP4, GC, GHR, GINM1, GLIPR1, GMFG, GNAI1, GPC3, GPD1, GPNMB, GPR34, GPSM3, GPT, GPT2, GSTZ1, GYS1, GYS2, GZMB, H2AC8, H2BC14, H2BC21, H2BC9, HACL1, HADH, HADHB, HAPLN3, HCK, HDAC9, HIBADH, HIBCH, HIPK2, HK2, HK3, HLA-B, HLA-DMA, HLA-DMB, HLA-DOA, HLA-DQA1, HLA-DQB1, HLA-DRB1, HPGD, HRG, HSDL2, HTRA3, IDH3A, IFI27, IFI35, IFI44, IFI44L, IFI6, IFIH1, IFIT1, IFIT3, IFIT5, IFNG, IL10RA, IL1B, IL2RB, IMMP2L, IMPDH1, INSIG1, IRF1, IRF5, IRF7, ISG15, ISOC1, ITGA7, ITGAL, ITGB7, ITK, JAML, KANK1, KCNK13, KIF1C, KIFC2, KIR3DL2, KLB, KLF15, KLHDC8B, KLHL2, KLRC2, KLRK1, KNSTRN, KYAT3, LAP3, LAT2, LBP, LCK, LDHB, LEP, LGALS12, LGMN, LILRA2, LIMK2, LIMS2, LIPE, LMTK1, LOXL2, LPIN1, LPL, LRG1, LRRC39, LUM, LY86, MAOB, MAP7D1, MBL2, MCAM, MCCC1, MCM2, MCM5, MCM6, MCTP1, MDH1, ME1, MECR, MESP1, MFAP5, MGLL, MGST3, MKI67, MKNK2, MLXIPL, MLYCD, MMD, MMUT, MOGAT1, MRAP, MRAS, MRC1, MTARC1, MTCH2, MTURN, MVD, MX1, MX2, MYCN, MYH15, MYO1D, MYO1F, MYO5A, MYO9B, NCAPG, NCF4, NCKAP1L, NDRG2, NDUFV1, NEGR1, NFE2, NFKBIE, NNMT, NOL3, NSDHL, NUP160, NUP210, OAS1, OAS2, OASL, OPN3, ORMDL3, OTOP1, OXLD1, PALMD, PARD6G, PARP14, PARP9, PC, PCCA, PCCB, PCK1, PCYT2, PDE3B, PDHA1, PECR, PFKFB1, PFKFB3, PGCKA1, PGM1, PHF11, PHLDA3, PIGY, PKIB, PLD3, PLEK, PLG, PLIN1, PLK1, PLK3, PLXNB2, PMEPA1, PMM1, PMVK, PNPLA2, PNPLA3, POP4, PPA1, PPARA, PPARG, PPM1H, PPP1R1A, PPP2R5A, PRDX3, PRELP, PRKAR2B, PRRX2, PSMB8, PSMB9, PTCHD1, PTPN18, PTPN6, PTPRE, PTPRF, PXMP2, PXN, PYGL, PZP, RAB5IF, RAC2, RAD51, RASL10B, RBMS2, RBP4, RBPMS2, RDH16, REEP6, RETN, RETSAT, RGS1, RIDA, RNF11, RNF157, RNF213, ROPN1L, RPL10A, RPL12, RPL13A, RPL19, RPL27, RPL27A, RPL3, RPL30, RPL31, RPL38, RPL4, RPL7, RPL7A, RPL9, RPLP2, RPRML, RPS13, RPS14, RPS15A, RPS18, RPS19, RPS2, RPS23, RPS27, RPS27A, RPS29, RPSA, RRM2, RTN2, RTP4, S100A11, SASH3, SCCPDH, SCD, SEMA3C, SEMA4A, SERPINC1, SERPING1, SFXN1, SGK2, SH2D2A, SH3GLB2, SHCBP1, SHTN1, SIRPA, SLC15A3, SLC1A5, SLC25A1, SLC25A10, SLC25A23, SLC25A33, SLC2A4, SLC36A2, SLC43A2, SLC5A6, SLC7A10, SMAD4, SMOC1, SNX20, SOD2, SOD3, SORBS1, SORT1, SPAG5, SPDL1, SREBF1, SRPX2, STAT1, STAT4, STBD1, SUCLG1, SYK, TALDO1, TAP1, TECPR2, TF, THRSP, TIMP4, TK1, TLR7, TM7SF2, TMEM120A, TMEM135, TMEM94, TNFAIP2, TNFRSF10C, TNFRSF25, TNIP1, TNMD, TNS1, TPD52, TPH2, TPI1, TPT1, TRARG1, TREM2, TRIM16, TSHR, TSPAN12, TSPAN7, TTR, UBE2L6, UCHL1, UCK1, UHRF1, UQCRC2, USP18, VAV1, VCAN, VEGFB, VKORC1L1, VLDLR, YES1, YWHAG, ZBP1, ZFYVE28, ZNF219
Column: 125_2026_6721_MOESM2_ESM.xlsx-ESM_T18-ESM_Table_18_Top_Key_Drivers_KDs_in_tissue-specific_Bayesian_gene_regulatory_networks

Paper: PMC13236778
